Source: Rummagene, which extracts columns of genes from supplementary tables. Genes are given as human symbols even where the study used another organism, and not in the table's order.

Genes (15): ACSBG1 ALOX15B ANPEP APOE CHAC1 ELOVL3 FASN GGT7 GPX4 GSTM2 GSTM3 PLA2G3 PLA2G4A PTGS2 USP14
Column: 41416_2024_2574_MOESM1_ESM.docx-1-Gene

Genes (9): ACSL4 FASN FTL GPX4 GSTM3 PCNA SLC7A11 TF USP14
Column: 41416_2024_2574_MOESM1_ESM.docx-2-Antigens

Paper: PMC10912431
